Paper: PMC7761751
Gene lists read by software from the paper's tables and supplementary files (Rummagene). Names were converted to human gene symbols, whatever the organism studied; row order is not kept.

Column: diagnostics-10-01039.nxml--Originating_Protein
Caption: them were most often selected as VIPs upon clustering of different combinations of samples (**Table 4**)  Urine VIP-peptide groups mostly differentiating mPE and sPE from control, CH, and GH samplesCOL1A1INSSERPINA1COL5A1COL2A1COL3A1COL4A4COL8A1AHSGPGRMC1FGACOL1A2KDM6BEMID1
Genes (14): AHSG, COL1A1, COL1A2, COL2A1, COL3A1, COL4A4, COL5A1, COL8A1, EMID1, FGA, INS, KDM6B, PGRMC1, SERPINA1

Column: diagnostics-10-01039.nxml--Originating
Genes (23): COL15A1, COL17A1, COL18A1, COL1A1, COL1A2, COL2A1, COL3A1, COL4A4, COL5A1, COL5A2, COL8A1, EMID1, FGA, FGB, FXYD2, INS, KDM6B, KISS1, PGRMC1, PIGR, SERPINA1, UMOD, VGF
